Paper: PMC6764112
Source: Rummagene, which extracts columns of genes from supplementary tables. Genes are given as human symbols even where the study used another organism, and not in the table's order.

Column: Table_5.XLSX-Sheet1-1043_overlapping_genes_in_CGGA_and_TCGA_GBM_RNAseq_datasets
Caption: based on CGGA and TCGA GBM RNAseq datasets (r > 0.3, P < 0.05; **Table S5**)  Genes positively correlated with high ITGB5 expression in CGGA and TCGA GBM RNAseq datasets  Click here for additional data file
Genes (1034): A2M, ABCA13, ABCC3, ABCD1, ABHD14B, ABHD15, ABI3, ACAP1, ACP2, ACP3, ACSL5, ACTB, ADAM12, ADAMTS1, ADAMTS12, ADAMTS2, ADAMTSL1, ADAMTSL4, ADAP2, ADCK2, ADGRE1, ADGRE2, ADPRH, AEBP1, AFP, AGPAT2, AHNAK, AHNAK2, AIF1, AIFM2, AKNA, ALOX5, ALOX5AP, ALPK1, AMIGO2, AMPD3, ANGPT1, ANKRD42, ANKRD45, ANO1, ANPEP, ANXA1, ANXA11, ANXA2, ANXA4, AOAH, APBB1IP, APEX2, APOBEC3C, APOBEC3F, ARAP1, AREG, ARHGAP10, ARHGAP18, ARHGAP24, ARHGAP29, ARHGAP30, ARHGAP4, ARHGAP45, ARHGAP9, ARHGDIB, ARHGEF35, ARHGEF5, ARL11, ARPC1B, ARSD, ARSI, ATP2A3, AXL, B3GALT4, B3GNT2, B3GNT5, B3GNT8, B3GNT9, B4GALT1, BACE2, BATF, BCL10, BCL3, BDKRB2, BET1L, BGN, BHLHE40, BHLHE41, BICC1, BIN2, BIRC3, BLVRB, BMP2K, BNC2, BNIP2, BST1, BTBD19, BTK, C16orf54, C1QA, C1QB, C1QC, C1R, C1RL, C1S, C1orf162, C2, C2CD2, C3, C3AR1, C3orf52, C5AR1, C7orf57, CACNA2D4, CADPS2, CALD1, CALHM2, CALHM6, CAPG, CAPN11, CARD11, CARD16, CARD6, CARD9, CASP4, CASP8, CASS4, CAST, CATSPER1, CAV1, CAVIN1, CAVIN3, CBLN3, CC2D1B, CCDC102A, CCDC69, CCDC74A, CCDC81, CCL2, CCL5, CCN1, CCR1, CCR2, CCR7, CD14, CD163, CD180, CD1D, CD2, CD248, CD276, CD2AP, CD300C, CD300E, CD300LB, CD33, CD37, CD3E, CD4, CD40, CD44, CD5, CD59, CD6, CD68, CD7, CD72, CD74, CD86, CD93, CD96, CD99, CDH11, CDKN1A, CEACAM21, CEACAM4, CEBPD, CFAP300, CFAP92, CFB, CFD, CFH, CFI, CHI3L1, CHPF2, CHST2, CHST6, CHSY1, CIDEB, CIMAP1B, CIMIP5, CKAP4, CLCF1, CLDN23, CLEC10A, CLEC2B, CLEC5A, CLEC7A, CLIC1, CMKLR1, CMTM3, CMTM7, CNN2, CNOT12, CNPY4, COL13A1, COL15A1, COL18A1, COL1A1, COL1A2, COL22A1, COL3A1, COL5A1, COL6A1, COL6A2, COL6A3, COL8A1, COL8A2, COLEC12, COLGALT1, COPZ2, CORO1A, CP, CPD, CPPED1, CRB2, CREB3L2, CREBL2, CREG1, CRTAM, CRTAP, CSF1R, CSF2RB, CST7, CSTA, CSTB, CTBS, CTF1, CTSA, CTSB, CTSC, CTSD, CTSL, CTSO, CTSS, CTSZ, CUL7, CXCL16, CYB561, CYB561A3, CYB5D1, CYB5R1, CYBA, CYBB, CYBRD1, CYLD, CYP1B1, CYP27A1, CYP2S1, CYTH4, CYTIP, DAB2, DAP, DAPP1, DCBLD2, DCTD, DEF6, DENND1C, DENND2D, DENND3, DGKA, DIRAS3, DNAH5, DNAH9, DNAI3, DNAJC22, DNAJC3, DNASE1L1, DNASE2, DOCK2, DOCK8, DOK1, DOK2, DOK3, DPYD, DRAM1, DSC2, DSE, DTX2, DTX3L, DUSP22, DUSP23, DUSP3, DYNLT3, DYNLT4, DYNLT5, EBI3, ECM2, EDEM1, EFEMP2, EFHC2, EFNA4, EFNB2, EHBP1L1, EHD2, EHD4, EIF2AK4, ELK3, EMB, EMILIN1, EMP1, EMP2, EMP3, EPHA1, ERICH1, ERICH3, ERP29, ERRFI1, ESPNL, ESR1, ESYT1, ESYT2, ETV6, EVC, EVC2, EVI2B, F11R, F13A1, F2RL2, FAH, FAM114A1, FAM20A, FAM20C, FAM78A, FAM86B1, FAM86B2, FAP, FBLN1, FBLN7, FBP1, FBXL13, FCER1G, FCGBP, FCGR1A, FCGR2A, FCGR2C, FERMT3, FGD2, FGFR1, FGFRL1, FGL2, FHAD1, FHL2, FHOD1, FKBP15, FKBP9, FLNA, FLNC, FLVCR2, FMNL1, FMO4, FN1, FNDC3B, FOSL1, FOSL2, FPR1, FPR3, FSIP1, FSTL1, FSTL3, FUCA1, FUCA2, FURIN, FUT4, FXYD5, FYB1, FYCO1, FZD1, GAL3ST4, GALM, GALNS, GALNT12, GALNT2, GALNT5, GAPT, GAS6, GASK1B, GBP5, GCHFR, GCLM, GCNT1, GIMAP1, GIMAP4, GIMAP5, GIMAP6, GIMAP7, GIMAP8, GJB2, GLB1, GLB1L, GLIPR1, GMPPB, GNA15, GPC4, GPNMB, GPR141, GPR183, GPR39, GPR55, GPR65, GPR84, GPRIN3, GPX8, GRN, GSDMD, GUSB, GXYLT2, GZMK, HACD4, HAVCR2, HCLS1, HCST, HDAC7, HEBP1, HEG1, HEPH, HEXA, HEXB, HGSNAT, HK3, HMGA2, HOMER2, HOXB6, HPS1, HRH1, HS3ST3A1, HSD3B7, HSP90B1, HSPA5, HSPB1, HTR7, HTRA4, IBSP, ICAM1, ICMT, IER3, IFI30, IFITM2, IFITM3, IFT54, IFT57, IGFBP6, IKBIP, IKZF1, IL10, IL10RA, IL10RB, IL11, IL12RB1, IL13RA1, IL15RA, IL16, IL17RA, IL1R1, IL21R, IL2RA, IL2RB, IL2RG, IL4I1, IL4R, IL7R, IMPA2, IMPDH1, IQGAP1, IRAK3, IRF2, IRF5, ISLR, ITGA11, ITGA4, ITGA5, ITGAL, ITGAM, ITGB2, ITGB5, ITGB7, ITPKC, ITPRIPL2, JAK3, JAML, JHY, KCNE1, KCNK15, KCNK6, KCNMB1, KCNQ1, KCTD11, KCTD12, KCTD9, KDELR3, KIAA1217, KIF16B, KLHDC7A, KLHDC7B, KLHL21, KMO, KRT7, KRT80, KYNU, LACTB, LAIR1, LAMB1, LAMB2, LAMC1, LAMP3, LAPTM5, LATS2, LCK, LCP1, LCP2, LCTL, LEF1, LGALS3BP, LGALS9, LHFPL2, LIF, LILRA6, LILRB3, LIMK2, LIMS1, LITAF, LMAN1, LMNTD2, LOX, LOXL1, LOXL2, LOXL3, LOXL4, LPXN, LRIG3, LRMDA, LRP10, LRPAP1, LRRC15, LRRC25, LRRK1, LSP1, LTB, LTBP2, LTBP3, LTBR, LY96, LYN, LYZ, MAF, MAFB, MAFK, MAK, MALT1, MAN1A1, MAN1C1, MAN2B1, MAN2B2, MANBA, MAP2K3, MAP3K20, MAP3K6, MAP3K8, MAPK13, MAPKAPK2, MAPKAPK3, MARCO, MBD2, MCFD2, MCTP2, MESD, METRNL, METTL27, MFSD1, MGAT1, MGAT4B, MICA, MICALL2, MINDY4, MLKL, MMP11, MMP14, MMP19, MNDA, MPEG1, MR1, MRC2, MS4A4A, MS4A6A, MSN, MSR1, MTTP, MVP, MXRA5, MYADM, MYH9, MYL12A, MYL9, MYO1E, MYO1F, MYO1G, MYO7A, MYOF, NAGA, NAGPA, NANS, NCF1, NCF2, NCF4, NCKAP1L, NECTIN2, NEK11, NFAM1, NFE2L1, NFE2L3, NFKB1, NFKB2, NFKBIZ, NIBAN2, NIPAL2, NKG7, NLRC4, NOD1, NOD2, NPC2, NQO1, NRBP1, NRP1, NRP2, NRROS, NTAN1, NUAK2, NUCB1, NUDT16, OAF, OLFML2B, ORAI3, OSBPL10, OSM, OSMR, OSTF1, P2RY10, P2RY8, P3H2, P4HA2, P4HB, PALLD, PAM, PAMR1, PAPPA, PARP14, PARP4, PARP9, PARVA, PARVG, PAWR, PCYT1A, PDCD1, PDCD1LG2, PDE6G, PDIA3, PDIA4, PDIA5, PDK3, PDLIM1, PDLIM4, PERP, PGAP6, PI4K2A, PICALM, PIGB, PIGT, PIK3AP1, PIK3CD, PILRA, PITPNM1, PKD2, PLA2G15, PLA2G5, PLA2R1, PLAAT5, PLAU, PLAUR, PLB1, PLBD1, PLBD2, PLCG2, PLD3, PLEK, PLEKHA4, PLEKHG1, PLEKHN1, PLIN2, PLK3, PLOD1, PLOD2, PLOD3, PLP2, PLXDC2, PLXNB2, PLXND1, PMEPA1, PML, PODNL1, POGLUT3, POLD4, PPIC, PPM1M, PRDM1, PRDX6, PRF1, PRICKLE3, PRKCD, PRKCH, PROCR, PROS1, PRPS2, PRSS23, PSAP, PSD4, PSEN2, PSTPIP1, PTGER2, PTGER4, PTGES, PTPN2, PTPN22, PTPN6, PTPN7, PTPRC, PXN, PYCARD, PYGL, QNG1, QPRT, RAB11FIP1, RAB11FIP5, RAB27A, RAB36, RAB38, RAB43, RAC2, RAP2B, RARRES1, RARRES2, RASAL3, RASSF3, RASSF5, RASSF9, RBKS, RBM47, RBPMS, RCN1, RCSD1, RDH10, RELB, RETN, REXO2, RFTN1, RGS14, RGS18, RGS19, RHBDF2, RHOD, RHOG, RILPL2, RIN1, RIN3, RIOX1, RIPK1, RIPK3, RIPOR3, RNASE2, RNASE3, RNASE6, RNASEL, RNASET2, RNF135, RNF144B, RNF149, RNF19B, RNLS, RNPEP, RNPEPL1, ROR2, RPS6KA1, RPS6KA3, RRAS, RSPH3, RTL3, RUNX1, RUNX2, RUNX3, S100A10, S100A11, S100A4, S1PR4, SAMD9, SAMD9L, SAMSN1, SARDH, SASH3, SAT1, SCAMP2, SCIN, SCPEP1, SDC2, SEC24D, SEC31A, SEC61A1, SECTM1, SEL1L3, SERPINA1, SERPINB1, SERPINB9, SERPINE1, SERPING1, SGMS2, SH2B3, SH2D2A, SH2D4A, SH3BGRL3, SH3BP1, SH3TC1, SHROOM3, SIGLEC7, SIGLEC9, SIL1, SIPA1, SIRPB2, SIT1, SLA, SLAMF1, SLAMF8, SLC10A3, SLC11A1, SLC12A7, SLC15A3, SLC16A10, SLC16A11, SLC16A13, SLC16A3, SLC16A4, SLC17A9, SLC1A5, SLC24A1, SLC25A24, SLC25A43, SLC2A10, SLC2A3, SLC2A5, SLC30A1, SLC35C1, SLC37A2, SLC39A8, SLC41A2, SLC49A3, SLC5A3, SLC66A3, SLC67A1, SLC7A7, SLC8B1, SLC9A1, SLCO2B1, SLFN5, SMPD1, SMPDL3B, SNTB2, SNX20, SNX33, SNX9, SOAT1, SOCS3, SOD2, SOD3, SP100, SP140, SP140L, SPACA9, SPAG1, SPATA17, SPATA20, SPATS2L, SPI1, SPINT1, SPINT2, SPTLC3, SQOR, SQSTM1, SRGN, SRPRA, SRPX2, SRXN1, SSC5D, SSH3, ST14, ST3GAL1, ST8SIA4, STAB1, STAT3, STAT5A, STBD1, STEAP3, STING1, STRA6, STX11, SULF1, SUSD2, SUSD6, SVIL, SWAP70, SYNC, SYNPO, SYNPO2, TAGLN2, TAPBP, TASL, TBC1D10C, TBC1D2B, TBC1D8, TBC1D8B, TC2N, TCEA3, TCIRG1, TCN1, TCTN1, TEC, TES, TFAP2C, TFPI2, TGFB1, TGFBI, TGFBR2, TGOLN2, THBD, THBS1, THBS2, TICAM1, TICAM2, TIMP1, TLN1, TLR1, TLR2, TLR5, TLR6, TLR7, TLR8, TMBIM1, TMC8, TMCO4, TMED9, TMEM102, TMEM106A, TMEM109, TMEM150A, TMEM214, TMEM26, TMEM43, TMEM86A, TMOD3, TNFAIP2, TNFAIP3, TNFAIP8, TNFRSF10A, TNFRSF10C, TNFRSF10D, TNFRSF12A, TNFRSF14, TNFRSF1A, TNFRSF1B, TNFRSF6B, TNFSF10, TNFSF12, TNFSF13, TNFSF14, TNFSF8, TOM1L1, TPP1, TPRG1, TRADD, TRAF3IP3, TRANK1, TRAT1, TRIM14, TRIM34, TRIM56, TRIP6, TRPM2, TRPV2, TRPV4, TSPAN4, TTC12, TTC7A, TWF2, TXK, TXNDC11, TYMP, TYROBP, UAP1, UBE2Z, UBXN10, UNC93B1, UPP1, VAMP3, VAMP8, VASN, VASP, VDR, VENTX, VMO1, VNN1, VNN2, VSIG10L, VSIG4, VSIR, VSTM1, WAS, WDFY4, WDR1, WIPI1, WWTR1, XKR8, XYLT2, ZBTB38, ZBTB7B, ZBTB7C, ZC3H12D, ZDHHC1, ZDHHC12, ZDHHC7, ZNF217, ZNF474, ZNFX1

Column: Table_4.XLSX-CGGA-seq-GBM-Tumor_purity
Caption: based on a univariate Cox regression analysis (P < 0.01; Figures 1E,F; Figure S1; **Table S4**)  Correlation analysis of intercellular vesicle-related genes with tumor purity and immune and stromal scores in CGGA and TCGA datasets (Pearson's correlation analysis)  Click here for additional data file
Genes (98): A2M, ACP2, ACRBP, ANXA2, ARAP1, ARHGAP30, ARHGDIB, ARRB2, ARRDC2, ATP6V0E1, ATP8B3, B2M, BGN, BTK, C5AR1, CCL2, CD163, CD2AP, CD55, CD74, CD93, CFD, COLEC12, COPZ2, CORO1A, CTSB, CTSC, CTSD, CTSW, CTSZ, CXCR4, CYB5R1, CYBA, CYBB, DAB2, DENND1C, DSC2, F11R, F13A1, FASLG, FCGR1A, FMNL1, FN1, GAS6, GCH1, HEXA, HEXB, HFE, HLA-B, HLA-DPB1, HLA-DQA1, HLA-DQB1, HLA-DRA, HLA-DRB1, HLA-DRB3, HLA-E, IFNGR2, IL15RA, ITGA5, ITGB2, ITGB5, KCNQ1, KDELR3, LAMP3, LGALS3BP, MARCO, MEFV, MMP14, MSR1, MYOF, NCF1, NCF2, NCF4, NEU1, PDIA3, PECAM1, PHETA2, PICALM, PRDX6, PRF1, QSOX1, RAB11FIP1, RAB20, RAB27A, RAB32, RAB38, RAC2, RGS19, RILP, RIN3, RNPEP, SEC24D, SERPINA1, SERPINE1, SERPING1, SIPA1, SLAMF1, SLC11A1

Column: Table_4.XLSX-CGGA-seq-GBM-Immune_Score
Genes (84): A2M, ACP2, ACRBP, ARAP1, ARHGAP30, ARHGDIB, ARRB2, ARRDC2, ATP6V0E1, B2M, BTK, C5AR1, CCL2, CD163, CD2AP, CD55, CD74, CFD, CORO1A, CTSB, CTSC, CTSD, CTSW, CTSZ, CXCR4, CYBA, CYBB, DAB2, DENND1C, DSC2, F11R, F13A1, FASLG, FCGR1A, FMNL1, GCH1, HEXA, HEXB, HFE, HLA-B, HLA-DPB1, HLA-DQA1, HLA-DQB1, HLA-DRA, HLA-DRB1, HLA-DRB3, HLA-E, HPS1, IFNGR2, IL15RA, ITGA5, ITGB2, ITGB5, ITM2B, KCNQ1, LAMP3, LGALS3BP, MARCO, MEFV, MSR1, NCF1, NCF2, NCF4, PDIA3, PECAM1, PICALM, PRDX6, RAB11FIP1, RAB20, RAB27A, RAB32, RAB38, RAC2, RGS19, RILP, RIN3, RNPEP, SERPINA1, SERPINA3, SERPINE1, SERPING1, SIPA1, SLAMF1, SLC11A1

Column: Table_4.XLSX-CGGA-seq-GBM-Stromal_Score
Genes (102): A2M, ACP2, ANXA2, AP2S1, ARF6, ARHGAP30, ARHGDIB, ATP6V0E1, ATP8B3, B2M, BGN, BTK, C5AR1, CAPN11, CD163, CD2AP, CD55, CD93, CFD, CKAP4, COL1A1, COLEC12, COPZ2, CORO1A, CRISPLD2, CTSB, CTSC, CTSD, CTSZ, CXCR4, CYB5R1, CYBA, CYBB, DAB2, DENND1C, DSC2, ENPEP, ENTPD7, F11R, F13A1, FASLG, FCGR1A, FMNL1, FN1, GAS6, GCH1, HEXA, HEXB, HLA-B, HLA-DPB1, HLA-DRA, HLA-DRB1, HLA-DRB3, HLA-E, IFNGR2, IL15RA, ISLR, ITGA1, ITGA5, ITGB2, ITGB5, KCNQ1, KDELR3, LGALS3BP, MEFV, MMP14, MSR1, MYOF, NCF1, NCF4, NEU1, NOS3, NUCB1, P4HB, PDGFRB, PDIA3, PECAM1, PHETA2, PICALM, PPIB, PRDX6, PRF1, QSOX1, RAB11FIP1, RAB20, RAB27A, RAB32, RAB38, RAC2, RGS19, RILP, RIN3, RNPEP, ROR2, SEC24D, SEC31A, SERPINA1, SERPINE1, SERPING1, SIPA1, SLAMF1, SLC11A1

Column: Table_4.XLSX-CGGA-seq-GBM-68_common_elements_in_CGGA_purity_CGGA_immune_and_CGGA_stromal
Genes (68): A2M, ACP2, ARHGAP30, ARHGDIB, ATP6V0E1, B2M, BTK, C5AR1, CD163, CD2AP, CD55, CFD, CORO1A, CTSB, CTSC, CTSD, CTSZ, CXCR4, CYBA, CYBB, DAB2, DENND1C, DSC2, F11R, F13A1, FASLG, FCGR1A, FMNL1, GCH1, HEXA, HEXB, HLA-B, HLA-DPB1, HLA-DRA, HLA-DRB1, HLA-DRB3, HLA-E, IFNGR2, IL15RA, ITGA5, ITGB2, ITGB5, KCNQ1, LGALS3BP, MEFV, MSR1, NCF1, NCF4, PDIA3, PECAM1, PICALM, PRDX6, RAB11FIP1, RAB20, RAB27A, RAB32, RAB38, RAC2, RGS19, RILP, RIN3, RNPEP, SERPINA1, SERPINE1, SERPING1, SIPA1, SLAMF1, SLC11A1

Column: Table_4.XLSX-TCGA-seq-GBM-Tumor_purity
Genes (133): A2M, ACP3, ACRBP, ADAM8, AGTRAP, ANXA11, ANXA13, ANXA2, ANXA7, AP1B1, AP3S1, ARAP1, AREG, ARHGAP30, ARHGDIB, ARRB1, ARRB2, ARRDC2, ATP6V0E1, ATP6V1B2, ATP8B3, B2M, BMF, BTK, C5AR1, CAMP, CAPG, CCL2, CD163, CD2AP, CD46, CD55, CD59, CD74, CD93, CFD, COL1A1, COLEC12, COPZ2, CORO1A, CTLA4, CTSB, CTSC, CTSD, CTSH, CTSW, CTSZ, CXCR4, CYBA, CYBB, DAB2, DENND1C, DSC2, DYSF, F13A1, FAS, FASLG, FCGR1A, FES, FMNL1, FN1, FURIN, GAS6, GBP5, GCH1, GCHFR, GPNMB, HCK, HEXA, HEXB, HFE, HGF, HP, HPS1, IFNGR2, IGF1, IL15RA, IL1B, ISLR, ITGA5, ITGB1, ITGB2, ITGB5, ITM2B, KCNQ1, LAMP2, LDLRAP1, LTF, M6PR, MARCO, MEFV, MME, MSR1, MYO7A, MYOF, NCF1, NCF2, NCF4, NECAP2, NRP1, NUMB, ORM1, PECAM1, PI4K2A, PICALM, PLA2G2A, PLD1, POMC, PRDX6, PRF1, RAB11FIP1, RAB20, RAB27A, RAB43, RAC2, RGS19, RILP, RIN3, RNPEP, ROR2, SAA1, SCAMP2, SDCBP, SEC24D, SELENOP, SERPINA1, SERPINF1, SERPING1, SIPA1, SLA2, SLAMF1, SLC11A1, STK26

Column: Table_4.XLSX-TCGA-seq-GBM-Immune_Score
Genes (116): A2M, ACP3, ACRBP, ADAM8, AGTRAP, ANG, ANXA11, ANXA13, ANXA2, ANXA7, AP1B1, AREG, ARHGAP30, ARHGDIB, ARRB1, ARRB2, ARRDC2, ATP6V0E1, ATP6V1B2, ATP8B3, B2M, BMF, BTK, C5AR1, CAMP, CAPG, CCL2, CD163, CD2AP, CD46, CD55, CD59, CD74, CFD, COLEC12, COPZ2, CORO1A, CTLA4, CTSB, CTSC, CTSD, CTSH, CTSW, CTSZ, CXCR4, CYBA, CYBB, DAB2, DBNL, DENND1C, DSC2, F13A1, FAS, FASLG, FCGR1A, FES, FMNL1, GAS6, GBP5, GCH1, GCHFR, GPNMB, HCK, HEXA, HEXB, HFE, HP, HPS1, IFNGR2, IGF1, IL15RA, IL1B, ITGB2, ITGB5, ITM2B, KCNQ1, LAMP2, LDLRAP1, LTF, M6PR, MARCO, MEFV, MME, MSR1, MYO7A, MYOF, NCF1, NCF2, NCF4, NECAP2, PECAM1, PI4K2A, PLA2G2A, POMC, PPT1, PRF1, RAB11FIP1, RAB20, RAB27A, RAB43, RAC2, RGS19, RILP, RIN3, RNPEP, SAA1, SCAMP2, SDCBP, SERPINA1, SERPINA3, SERPING1, SIPA1, SLA2, SLAMF1, SLC11A1, STK26

Column: Table_4.XLSX-TCGA-seq-GBM-Stromal_Score
Genes (131): A2M, ACP3, ACRBP, ADAM8, ANXA11, ANXA13, ANXA2, AP1B1, AREG, ARHGAP30, ARHGDIB, ARRB1, ARRB2, ATP6V0E1, ATP6V1B2, ATP8B3, B2M, BGN, BMF, BTK, C5AR1, CAPG, CCL2, CD163, CD2AP, CD36, CD46, CD55, CD59, CD74, CD93, CFD, COL1A1, COLEC12, COPZ2, CORO1A, CRISPLD2, CTLA4, CTSB, CTSC, CTSD, CTSH, CTSW, CTSZ, CXCR4, CYBA, CYBB, DAB2, DENND1C, DSC2, DYSF, ECM1, F13A1, FAS, FASLG, FCGR1A, FES, FMNL1, FN1, FURIN, GAS6, GBP5, GCH1, GCHFR, GPNMB, HCK, HEXA, HEXB, HFE, HGF, HPS1, IFNGR2, IGF1, IL15RA, IL1B, ISLR, ITGA5, ITGB1, ITGB2, ITGB5, ITPR1, KCNQ1, KDELR3, LDLRAP1, LMAN1, LTF, M6PR, MALL, MARCO, MEFV, MME, MSR1, MYO1C, MYO1D, MYO7A, MYOF, NCF1, NCF2, NCF4, NRP1, NUMB, PECAM1, PHACTR2, PI4K2A, PICALM, PLA2G2A, PLD1, POMC, PRDX6, PRF1, RAB11FIP1, RAB27A, RAB43, RAC2, RGS19, RIN3, ROR2, SAA1, SCAMP2, SCARF1, SDCBP, SEC24D, SELENOP, SERPINA1, SERPINF1, SERPING1, SIPA1, SLA2, SLAMF1, SLC11A1, STK26

Column: Table_4.XLSX-TCGA-seq-GBM-103_common_elements_in_TCGA_purity_TCGA_immune_and_TCGA_stromal
Genes (101): A2M, ACP3, ACRBP, ADAM8, ANXA11, ANXA13, ANXA2, AP1B1, AREG, ARHGAP30, ARHGDIB, ARRB1, ARRB2, ATP6V0E1, ATP6V1B2, ATP8B3, B2M, BMF, BTK, C5AR1, CAPG, CCL2, CD163, CD2AP, CD46, CD55, CD59, CD74, CFD, COLEC12, COPZ2, CORO1A, CTLA4, CTSB, CTSC, CTSD, CTSH, CTSW, CTSZ, CXCR4, CYBA, CYBB, DAB2, DENND1C, DSC2, F13A1, FAS, FASLG, FCGR1A, FES, FMNL1, GAS6, GBP5, GCH1, GCHFR, GPNMB, HCK, HEXA, HEXB, HFE, HPS1, IFNGR2, IGF1, IL15RA, IL1B, ITGB2, ITGB5, KCNQ1, LDLRAP1, LTF, M6PR, MARCO, MEFV, MME, MSR1, MYO7A, MYOF, NCF1, NCF2, NCF4, PECAM1, PI4K2A, PLA2G2A, POMC, PRF1, RAB11FIP1, RAB27A, RAB43, RAC2, RGS19, RIN3, SAA1, SCAMP2, SDCBP, SERPINA1, SERPING1, SIPA1, SLA2, SLAMF1, SLC11A1, STK26

Column: Table_4.XLSX-Sheet3-49_common_elements_in_TCGA_and_CGGA
Genes (49): A2M, ARHGAP30, ARHGDIB, ATP6V0E1, B2M, BTK, C5AR1, CD163, CD2AP, CD55, CFD, CORO1A, CTSB, CTSC, CTSD, CTSZ, CXCR4, CYBA, CYBB, DAB2, DENND1C, DSC2, F13A1, FASLG, FCGR1A, FMNL1, GCH1, HEXA, HEXB, IFNGR2, IL15RA, ITGB2, ITGB5, KCNQ1, MEFV, MSR1, NCF1, NCF4, PECAM1, RAB11FIP1, RAB27A, RAC2, RGS19, RIN3, SERPINA1, SERPING1, SIPA1, SLAMF1, SLC11A1

Column: Table_4.XLSX-COX-CGGA_seq_GBM_COX
Genes (54): ABCA3, AP2S1, APBA2, ARHGAP30, BAIAP2L2, BRCA2, CAV2, CD2AP, CHGB, COPE, CPE, CTSC, CXCR4, DBH, DISP3, ECE2, EMP2, ENTPD7, EPN2, FMN2, FZD5, GABBR1, GGA2, GNAI3, GOLGA2, GRIA2, GRIA3, GRIA4, HIP1R, IFNGR2, IGFBP2, ITGB5, LAMP3, MSR1, MYO6, NBR1, NCF1, NCF2, NTRK1, P4HB, PALM, PDE6D, PLA2G2A, PLAT, RAB38, RAB6B, RPN1, SCG3, SEC24D, SERPINE1, SFN, SLC11A1, SLC4A7, SNTB2

Column: Table_4.XLSX-COX-TCGA_seq_GBM_COX
Genes (47): AGFG1, AHNAK2, APLP2, ATG9B, CATSPER4, CKAP4, CTSD, CTSG, DEFA4, DMTN, ELANE, EMP2, FAM3C, FES, FGFR1, FN1, FSTL3, FURIN, GANAB, HPS1, HSP90B1, HSPA5, IGFBP2, ITGA5, ITGB5, IZUMO1, KDELR2, KLK5, LOXL1, MAP1LC3A, MFF, MMP14, MPO, MYO1C, NDEL1, P4HB, PDIA4, PHETA2, PTPRN, PTPRN2, QSOX1, RAB11FIP5, RAB3D, RARRES2, SERPINA5, SERPINE2, SFN

Column: Table_4.XLSX-COX-5_common_elements_in_CGGA_seq_GBM_and_TCGA_seq_GBM
Genes (5): EMP2, IGFBP2, ITGB5, P4HB, SFN

Column: Table_4.XLSX-TCGA-4502A-Tumor_purity
Genes (110): A2M, ACP3, ACRBP, ADAM10, ADAM8, AGTRAP, ANXA1, ANXA11, ANXA2, APH1B, AREG, ARHGAP30, ARHGDIB, ARRB2, B2M, BMF, BTK, C5AR1, CAMP, CAPG, CCL18, CCL2, CD2AP, CD59, CD74, CD93, CFD, COL1A1, COLEC12, COPZ2, CORO1A, CTSB, CTSC, CTSD, CTSH, CTSZ, CXCR4, CYBA, CYBB, DAB2, DENND1C, DYSF, F11R, F13A1, FAS, FASLG, FCGR1A, FCGR2B, FES, FMNL1, FN1, FZD4, GAS6, GBP5, GPNMB, HCK, HEXA, HEXB, HFE, HGF, IFNGR2, IGF1, IL10, IL15RA, IL1B, IL6, ISLR, ITGA5, ITGB1, ITGB2, ITGB5, KCNQ1, KDELR3, LAMP2, LNPEP, LTF, MARCO, MCFD2, MSR1, MYO7A, NCF1, NCF2, NCF4, NRP1, NUMB, OPRL1, PLA2G2A, PLD1, PRF1, PROS1, RAB11FIP1, RAB20, RAB27A, RAB32, RAB43, RAC2, RGS19, RILP, RIN3, SAA1, SEC24D, SERPINA1, SERPINA3, SERPINE1, SERPINF1, SERPING1, SH3GLB1, SIPA1, SLAMF1, SLC11A1

Column: Table_4.XLSX-TCGA-4502A-Immune_Score
Genes (97): A2M, ACP3, ACRBP, ADAM8, AGTRAP, ANG, ANXA1, ANXA11, ANXA2, APH1B, ARHGAP30, ARHGDIB, ARRB2, ATP6V0E1, B2M, BTK, C5AR1, CAMP, CAPG, CCL2, CD2AP, CD59, CD74, CFD, COLEC12, COPZ2, CORO1A, CTSB, CTSC, CTSD, CTSH, CTSZ, CXCR4, CYBA, CYBB, DAB2, DENND1C, F11R, F13A1, FAS, FASLG, FCGR1A, FES, FMNL1, GAS6, GBP5, GPNMB, HCK, HEXA, HEXB, HFE, IFNGR2, IGF1, IL15RA, IL1B, ITGA5, ITGB2, ITGB5, KCNQ1, LAMP2, LNPEP, LTF, MARCO, MCFD2, MSR1, MYO7A, NAPSA, NCF1, NCF2, NCF4, NRP1, NUMB, OPRL1, PLA2G2A, PLD1, POMC, PROS1, RAB11FIP1, RAB20, RAB27A, RAB32, RAB43, RAC2, RGS19, RILP, RIN3, SAA1, SEC24D, SERPINA1, SERPINA3, SERPINE1, SERPINF1, SERPING1, SH3GLB1, SIPA1, SLAMF1, SLC11A1

Column: Table_4.XLSX-TCGA-4502A-Stromal_Score
Genes (84): A2M, ACP3, ADAM10, ADAMTS1, ANXA11, ANXA13, AREG, ARHGAP30, ARHGDIB, BGN, BTK, C5AR1, CAPG, CCL2, CD2AP, CD36, CD59, CD74, CD93, CFD, COL1A1, COLEC12, COPZ2, CTSB, CTSC, CTSH, CTSZ, CXCR4, CYBA, CYBB, DAB2, DENND1C, DYSF, F11R, F13A1, FAS, FASLG, FES, FN1, FZD4, GBP5, GPNMB, HCK, HEXB, HGF, IGF1, IL15RA, ISLR, ITGA1, ITGA5, ITGB1, ITGB2, ITGB5, KCNQ1, KDELR3, LNPEP, LOXL1, MALL, MARCO, MCFD2, MSR1, MYO7A, NCF2, NCF4, NRP1, NUMB, PDGFRB, PHACTR2, PLD1, RAB11FIP1, RAB27A, RAB43, RAC2, RHOQ, RIN3, SAA1, SEC24D, SELP, SERPINF1, SERPING1, SIPA1, SLAMF1, SLC11A1, SLC30A7

Column: Table_4.XLSX-TCGA-4502A-TCGA_4502A_GBM_COX
Genes (102): ABCA1, ACRV1, AGTRAP, AHNAK2, AMOTL2, ANG, ANXA1, ANXA11, ANXA2, AP1S3, AP3M1, APLP2, AQP6, ARL14, ARRDC4, BAIAP2, BET1, BICD1, CADPS2, CAMK2A, CAMK2B, CAPG, CCL2, CD59, CD63, CEMIP, CIMAP3, CLIP1, CNIH3, COPZ2, CTSB, CTTNBP2, CXXC4, CYB5R1, DLL1, DNM1, ECE2, EMP2, EPS15, ERBB2, ERP29, FAM3C, FAS, FES, FYCO1, GRIA1, HAP1, HEXB, HPS1, HSP90B1, HSPA5, IFNGR2, IGFBP2, INPP5B, ITGA5, ITGB5, IZUMO1, KCNA1, KDELR2, LAMP3, LGALS3BP, LOXL1, LRGUK, M6PR, MAP1LC3A, MARCO, MCFD2, MSR1, NCF1, NCF2, NDEL1, NGFR, NOSTRIN, PAM, PCSK1, PDGFA, PDIA4, PHETA2, PLAT, PPBP, PRSS12, PTCH1, PTPRN, PTPRN2, QSOX1, RAB11FIP5, RAB31, RAB34, RAB3B, RAC2, RARRES2, RILP, RPH3A, SCG2, SCG5, SCYL2, SEC24D, SERPINA3, SERPING1, SLC11A1, SLC30A8, SMPD1

Column: Table_3.XLSX-GO_INTRACELLULAR_VESICLE-EXTRACELLULAR_VESICLE_AND_SECRETORY_VESICLE_GENES
Caption: compiled a list of EV-related genes from intercellular and secretory vesicle gene sets (http://software.broadinstitute.org/gsea/) (**Table S3**)  Intercellular vesicle-related genes  Click here for additional data file
Genes (1240): A1BG, A2M, AAK1, ABCA1, ABCA12, ABCA2, ABCA3, ABCB4, ABCC4, ABCC8, ACP2, ACP3, ACR, ACRBP, ACRV1, ACSBG1, ACTN1, ACTN2, ACTN4, ADA, ADAM10, ADAM15, ADAM8, ADAMTS1, ADD2, ADGRF5, ADGRL4, AFTPH, AGFG1, AGTRAP, AHCY, AHNAK2, AHSG, AIMP1, AKAP3, AKT2, ALB, ALDOA, AMBRA1, AMN, AMOT, AMOTL1, AMOTL2, AMPH, ANG, ANGPTL6, ANKRD27, ANP32E, ANXA1, ANXA11, ANXA13, ANXA2, ANXA3, ANXA5, ANXA6, ANXA7, AP1AR, AP1B1, AP1G1, AP1G2, AP1M1, AP1M2, AP1S1, AP1S2, AP1S3, AP2A1, AP2A2, AP2B1, AP2M1, AP2S1, AP3B1, AP3B2, AP3M1, AP3M2, AP3S1, AP3S2, APBA1, APBA2, APH1B, APLP2, APOA1, APOB, APOE, APOH, APP, APPBP2, AQP2, AQP6, ARAP1, ARC, ARCN1, AREG, ARF1, ARF6, ARFGEF2, ARFGEF3, ARHGAP21, ARHGAP30, ARHGDIB, ARHGDIG, ARHGEF2, ARL14, ARRB1, ARRB2, ARRDC1, ARRDC2, ARRDC4, ASTL, ATG12, ATG14, ATG5, ATG9A, ATG9B, ATM, ATP10B, ATP13A2, ATP1A1, ATP1B3, ATP6V0A1, ATP6V0A2, ATP6V0A4, ATP6V0B, ATP6V0C, ATP6V0D1, ATP6V0D2, ATP6V0E1, ATP6V0E2, ATP6V1B2, ATP6V1C1, ATP6V1E2, ATP6V1G2, ATP7A, ATP7B, ATP8A1, ATP8B3, AVP, AVPR1A, AXIN1, AXIN2, AZU1, B2M, BACE1, BAIAP2, BAIAP2L2, BCAP31, BCL2L1, BDNF, BECN1, BECN2, BET1, BGN, BICD1, BICD2, BLOC1S3, BLOC1S5, BLOC1S6, BMF, BRCA2, BRSK1, BSG, BTK, C2CD5, C5AR1, C8orf44-SGK3, C9orf72, CA4, CACNG2, CACNG3, CACNG4, CACNG8, CADPS, CADPS2, CALCOCO2, CALR, CALU, CALY, CAMK2A, CAMK2B, CAMK2D, CAMK2G, CAMKV, CAMP, CANX, CAPG, CAPN11, CAPZA3, CARTPT, CATSPER3, CATSPER4, CAV1, CAV2, CBARP, CBY2, CCDC88A, CCL2, CCT4, CD163, CD207, CD2AP, CD36, CD46, CD55, CD59, CD63, CD74, CD9, CD93, CDC37L1, CDC42, CDC50A, CDK16, CEMIP, CFD, CFTR, CHGA, CHGB, CHIC1, CHIC2, CHMP3, CHMP4A, CIMAP3, CKAP4, CLCA1, CLCN3, CLCN7, CLEC3B, CLIC4, CLINT1, CLIP1, CLIP2, CLK3, CLN3, CLTA, CLTB, CLTC, CLTCL1, CLU, CLVS1, CLVS2, CNGA2, CNGA4, CNGB1, CNIH1, CNIH2, CNIH3, CNP, CNST, COL1A1, COL7A1, COLEC12, COMMD1, COMMD7, COMMD9, COPA, COPB1, COPB2, COPE, COPG1, COPG2, COPS4, COPS5, COPZ1, COPZ2, CORO1A, CORO7, CPA3, CPE, CPNE6, CRCP, CRHBP, CRISP3, CRISPLD2, CSPG5, CTLA4, CTNNA1, CTNS, CTSB, CTSC, CTSD, CTSG, CTSH, CTSV, CTSW, CTSZ, CTTNBP2, CUBN, CUZD1, CXADR, CXCR4, CXXC4, CYB5R1, CYBA, CYBB, CYLC1, DAB2, DAB2IP, DAPK2, DBH, DBNL, DCT, DDC, DEFA1, DEFA1B, DEFA3, DEFA4, DEFA5, DENND1A, DENND1B, DENND1C, DENND4C, DGKD, DGKI, DIPK2A, DISC1, DISP3, DLD, DLG4, DLL1, DMBT1, DMTN, DMXL2, DNAJC5, DNM1, DNM1L, DNM2, DOC2A, DPP4, DPP7, DPYSL3, DRD2, DRD3, DSC2, DST, DTNBP1, DUSP16, DVL1, DVL2, DYNLT1, DYNLT4, DYSF, EBAG9, ECE1, ECE2, ECM1, ECPAS, ECRG4, EDN1, EEA1, EGF, EGFR, EHD3, ELANE, EMP2, ENKUR, ENPEP, ENTPD4, ENTPD7, EPN2, EPN3, EPS15, EQTN, ERBB2, ERG28, ERP29, ESD, EXOC3, EXOC3L1, F11R, F13A1, F5, F8, FABP9, FAM170B, FAM3C, FAS, FASLG, FASN, FCGR1A, FCHO1, FCHO2, FES, FFAR4, FGA, FGB, FGFR1, FGFR2, FGFR3, FGFR4, FGFRL1, FGG, FLOT1, FLOT2, FLRT1, FMN2, FMNL1, FN1, FNBP1, FNBP1L, FNDC3A, FOLR1, FSTL3, FSTL4, FURIN, FYCO1, FZD2, FZD4, FZD5, FZD6, GABARAP, GABARAPL1, GABARAPL2, GABBR1, GABRA2, GAD1, GAD2, GAL, GALNT15, GANAB, GAS6, GBP5, GCG, GCH1, GCHFR, GCK, GDE1, GGA2, GGH, GGNBP2, GHRHR, GHRL, GIP, GIPC1, GJA1, GLIPR1L1, GNA13, GNAI3, GNAS, GNAT3, GNRH1, GOLGA2, GOLGA5, GOLIM4, GOPC, GOSR1, GOSR2, GPER1, GPHRA, GPNMB, GPR107, GPR143, GPR161, GPRC5A, GPRC5B, GPRC5C, GRIA1, GRIA2, GRIA3, GRIA4, GRIN1, GRIN2A, GRIP1, GRM4, HAP1, HAX1, HBA1, HBA2, HBB, HBEGF, HCK, HCRT, HERC3, HEXA, HEXB, HFE, HGF, HILPDA, HIP1, HIP1R, HLA-A, HLA-B, HLA-C, HLA-DPA1, HLA-DPB1, HLA-DQA1, HLA-DQA2, HLA-DQB1, HLA-DQB2, HLA-DRA, HLA-DRB1, HLA-DRB3, HLA-DRB4, HLA-DRB5, HLA-E, HLA-F, HLA-G, HM13, HP, HPS1, HPS4, HPX, HRG, HSP90AA1, HSP90AB1, HSP90B1, HSPA5, HSPA8, HSPD1, HSPH1, HTR2A, HTT, HYAL1, HYAL2, HYAL3, HYOU1, ICA1, IDUA, IFNGR2, IFT172, IFT74, IGF1, IGF2, IGF2R, IGFBP2, IL15RA, IL1B, IL33, INPP5B, INPP5F, INS, IQCF1, IQUB, IRGM, ISLR, IST1, ITCH, ITGA1, ITGA2B, ITGA5, ITGAV, ITGB1, ITGB2, ITGB3, ITGB5, ITIH3, ITIH4, ITM2B, ITPR1, ITSN1, IZUMO1, KCNA1, KCNJ4, KCNK1, KCNK9, KCNQ1, KDELR1, KDELR2, KDELR3, KDR, KIAA0319L, KIF1B, KIF5B, KIFC3, KIT, KLC1, KLHL12, KLK13, KLK5, KLK7, KNG1, KNL1, LACRT, LAMP1, LAMP2, LAMP3, LAMP5, LDLR, LDLRAP1, LEFTY2, LGALS3BP, LGI3, LMAN1, LMAN2L, LMBRD1, LNPEP, LOXL1, LPAR1, LPAR2, LRGUK, LRIG3, LRP1, LRP2, LRP6, LRRK2, LTF, M6PR, MALL, MAP1LC3A, MAP1LC3B, MAP1LC3B2, MAP1LC3C, MAP6D1, MAPKAP1, MARCO, MARVELD2, MARVELD3, MCFD2, MDM2, MEFV, MFF, MIB1, MLANA, MLC1, MME, MMP14, MMRN1, MPDZ, MPO, MREG, MSR1, MT3, MTMR2, MTSS1, MYH11, MYO1C, MYO1D, MYO1E, MYO5A, MYO5B, MYO6, MYO7A, MYOC, MYOF, MYRIP, N4BP3, NAP1L1, NAPSA, NBR1, NCALD, NCF1, NCF2, NCF4, NCS1, NCSTN, NDEL1, NECAP1, NECAP2, NEU1, NGF, NGFR, NKD2, NLGN3, NME8, NOS1, NOS3, NOSTRIN, NOTCH1, NPC1L1, NPPC, NPTX1, NPY1R, NRBF2, NRGN, NRP1, NRSN1, NRSN2, NRXN1, NSG2, NTF3, NTF4, NTRK1, NTS, NUCB1, NUMB, OCA2, OCLN, OCRL, OGT, OLFM4, OPRL1, OPTN, ORAI1, ORM1, ORM2, OTOF, OVGP1, OXT, P4HB, PACS1, PACSIN1, PACSIN2, PALM, PAM, PATE4, PCDH7, PCSK1, PCSK1N, PCSK2, PCSK4, PCSK5, PCSK9, PDCD6, PDCD6IP, PDE4B, PDE6D, PDGFA, PDGFB, PDGFRB, PDIA3, PDIA4, PDIA6, PDPK1, PECAM1, PF4, PHACTR2, PHETA1, PHETA2, PHLDA1, PI4K2A, PI4KA, PICALM, PICK1, PIGT, PIK3C2A, PIK3C2B, PIK3C3, PIK3R4, PIKFYVE, PKD1, PKN1, PLA1A, PLA2G1B, PLA2G2A, PLA2G4A, PLA2G4D, PLAT, PLD1, PLEKHF2, PLEKHG5, PLG, PLIN3, PMEL, POMC, POMT1, PPBP, PPIB, PPT1, PRDX1, PRDX5, PRDX6, PRF1, PRG2, PROM2, PROS1, PRSS12, PRSS16, PSEN1, PSMC5, PTCH1, PTPN1, PTPN23, PTPRN, PTPRN2, QSOX1, RAB10, RAB11A, RAB11B, RAB11FIP1, RAB11FIP2, RAB11FIP4, RAB11FIP5, RAB12, RAB13, RAB14, RAB17, RAB1A, RAB1B, RAB20, RAB21, RAB22A, RAB23, RAB25, RAB26, RAB27A, RAB27B, RAB29, RAB2A, RAB31, RAB32, RAB34, RAB35, RAB37, RAB38, RAB3A, RAB3B, RAB3C, RAB3D, RAB43, RAB4A, RAB4B, RAB5A, RAB5B, RAB5C, RAB6A, RAB6B, RAB7A, RAB7B, RAB8A, RAB8B, RAB9A, RAB9B, RABAC1, RABEP1, RABEPK, RAC1, RAC2, RACGAP1, RALA, RAN, RAPGEF2, RAPGEF6, RARRES2, RASSF9, RGL4, RGS19, RGS20, RHBG, RHCG, RHO, RHOQ, RILP, RIN3, RINL, RND2, RNF144A, RNPEP, ROR2, RP2, RPH3A, RPH3AL, RPN1, RPS27A, RUSC1, RUSC2, SAA1, SAR1B, SAYSD1, SCAMP1, SCAMP2, SCAMP4, SCAMP5, SCAP, SCARB1, SCARF1, SCFD1, SCG2, SCG3, SCG5, SCGB1A1, SCGB3A2, SCGN, SCN8A, SCNN1B, SCYL1, SCYL2, SDCBP, SEC13, SEC22B, SEC23A, SEC23B, SEC23IP, SEC24A, SEC24B, SEC24C, SEC24D, SEC31A, SEC31B, SELENOP, SELP, SEMA4C, SENP2, SERHL2, SERPINA1, SERPINA3, SERPINA4, SERPINA5, SERPINB3, SERPINE1, SERPINE2, SERPINF1, SERPINF2, SERPING1, SFN, SFTPA1, SFTPA2, SFTPB, SFTPC, SFTPD, SGIP1, SGK3, SH3BP4, SH3GL2, SH3GLB1, SH3KBP1, SH3TC2, SIPA1, SKIL, SLA2, SLAMF1, SLC11A1, SLC11A2, SLC17A5, SLC17A6, SLC17A7, SLC17A8, SLC18A1, SLC18A2, SLC18A3, SLC1A4, SLC1A5, SLC24A5, SLC26A6, SLC2A1, SLC2A4, SLC2A8, SLC30A2, SLC30A3, SLC30A4, SLC30A5, SLC30A7, SLC30A8, SLC32A1, SLC34A3, SLC39A2, SLC39A4, SLC3A2, SLC40A1, SLC45A2, SLC4A7, SLC5A7, SLC6A17, SLC75A1, SLC9A6, SLIRP, SMAGP, SMO, SMPD1, SNAP23, SNAP29, SNAP91, SNAPIN, SNCA, SNCAIP, SND1, SNTB2, SNX15, SNX17, SNX18, SNX19, SNX21, SNX22, SNX24, SNX3, SNX33, SNX5, SNX6, SNX7, SNX9, SOCS1, SOD1, SORT1, SPACA1, SPACA3, SPACA4, SPACA7, SPACA9, SPAG8, SPAG9, SPARC, SPAST, SPESP1, SPG11, SPG21, SPHK1, SPINK1, SPINK13, SPINK2, SPINK5, SPINK8, SPIRE1, SPIRE2, SPP2, SPPL2A, SPPL2B, SPPL2C, SPPL3, SPRED2, SPTBN2, SPX, SQSTM1, SREBF1, SREBF2, SRGAP2, SRGN, SRI, SSPN, STAB1, STAB2, STARD4, STEAP2, STING1, STK16, STK26, STK31, STOM, STON2, STX11, STX12, STX17, STX19, STX1A, STX1B, STX2, STX3, STX4, STX5, STX6, STX7, STXBP1, STXBP2, STXBP3, STXBP5, STXBP5L, SUN1, SURF4, SV2A, SV2B, SV2C, SVOP, SYBU, SYCN, SYK, SYN1, SYN2, SYN3, SYNGR1, SYNGR2, SYNGR3, SYNGR4, SYNPR, SYNRG, SYP, SYPL1, SYPL2, SYT1, SYT10, SYT11, SYT12, SYT13, SYT17, SYT2, SYT3, SYT4, SYT5, SYT6, SYT7, SYT8, SYT9, SYTL1, SYTL2, SYTL3, SYTL4, SYTL5, TAOK2, TBC1D17, TBC1D2, TBC1D21, TBC1D25, TBC1D4, TBC1D5, TBC1D7, TBXA2R, TCIRG1, TCP1, TECPR1, TEKT3, TEPSIN, TEX101, TEX22, TEX261, TF, TFR2, TFRC, TGFA, TGFB1, TGFB2, TGFB3, TGOLN2, TH, THBS1, THBS2, TICAM1, TIMP1, TIMP3, TIRAP, TLR1, TLR2, TLR6, TLR7, TLR9, TM9SF1, TMED10, TMED2, TMED3, TMED7, TMED9, TMEM163, TMEM168, TMEM184A, TMEM187, TMEM190, TMEM198, TMEM225, TMEM33, TMEM35A, TMEM67, TMEM74, TMSB4X, TMX3, TNK2, TOR1A, TP53INP1, TP53INP2, TPP1, TPRG1L, TRAF7, TRAPPC4, TRAPPC8, TREML1, TRH, TRIM21, TRIM36, TRIM72, TRIM9, TRIP11, TRPV2, TRPV4, TSKS, TSSK1B, TSSK2, TXNDC8, TYR, TYRP1, UBA52, UBB, UBC, UBQLN1, UBQLN2, UBQLN4, ULK2, UMOD, UNC13D, UNC93B1, UQCC1, USO1, USP14, USP6NL, UVRAG, VAMP1, VAMP2, VAMP3, VAMP4, VAMP5, VAMP7, VAMP8, VANGL2, VDAC1, VDAC2, VEGFA, VEGFB, VEGFC, VEGFD, VEZT, VGF, VIPAS39, VMA12, VMA21, VMA22, VOPP1, VPS11, VPS13A, VPS16, VPS18, VPS33A, VPS33B, VPS41, VPS52, VPS53, VPS54, VTI1A, VTI1B, VWF, WASHC1, WASL, WDR7, WHAMM, WIPF1, WIPI1, WLS, WNT1, WNT3, WNT3A, WNT4, WNT5A, WNT5B, WNT6, WNT7A, WNT7B, YIPF1, YIPF2, YIPF3, YIPF5, YIPF6, YKT6, YWHAB, YWHAE, YWHAG, YWHAH, YWHAQ, YWHAZ, ZDHHC13, ZDHHC17, ZDHHC8, ZFYVE21, ZG16, ZNRF1, ZNRF2, ZP1, ZP2, ZP3, ZPBP2
